Gene lists read by software from the paper's tables and supplementary files (Rummagene). Names were converted to human gene symbols, whatever the organism studied; row order is not kept.

Genes (882): ACTL8, HMMR, MAST4, HOXA3, STAMBP, FTH1, RUNX3, CSGALNACT1, ERBIN, RRAGA, PLAT, FRY, PRKCA, BCLAF1, DTX4, MINDY4, BRD4, SEL1L3, MBNL2, ATP6V0A1, ARL4D, RAI14, STARD13, MAT2B, YWHAQ, ADORA3, EIF4G3, DACT1, RBMS2, C11orf86, CAV1, SRSF3, RUFY3, GATAD2B, SH2D4A, ATF7IP, PI4K2B, UGP2, IFT81, UACA, PSAT1, FLNB, XRCC5, PTN, SLC9A1, CAMK2D, KSR1, ANKRD33B, BNC2, WNT2B, SEPTIN11, F2R, MT2A, DYNLT1, SH3PXD2A, GSN, METTL21A, ATOX1, ZZZ3, KLHL5, CUBN, PSD3, TRERF1, ADAM19, BMF, STK24, TPRG1, DLX2, TNC, ADSS2, DOP1B, FGF7, GNA12, HLCS, GCNT1, SLC28A3, CBLB, UTS2B, CNOT9, ANXA2, MYO10, ARFGAP3, MTCL1, HEXB, RARRES1, SH3BP4, BMERB1, CREB3, MYOF, PARVA, RNF13, SUPT7L, TGFBI, WNT8B, CAPN2, NAT10, RAD52, SIPA1L3, RUNX1, MGST2, FEM1C, SVIL, PGD, COL4A1, ANTXR1, RGS2, ETV6, SPRY1, PKDCC, KLF5, ZMYM6, MAPK1IP1L, HSF2BP, IL12A, IFIT1B, ECE1, TTC1, CCL24, PARP12, UQCC1, ANXA2R, CDC42EP3, FILIP1L, PHTF2, DENND2B, FLT1, GABARAPL1, SHQ1, MAGI1, H1-3, DPYSL2, RMI2, FKBP3, MTAP, XRRA1, NT5C1B, ABCA1, EED, CDK5RAP2, ST3GAL5, GAS7, TNS4, SMAD3, SMYD3, TAF1B, ANAPC1, FBXO30, EIF1, CTSC, PGAP1, TMSB10, SEMA6D, KCNV1, ZFP36L2, BACH2, NXNL2, GALNT2, THAP9, GGCX, THBS1, ERCC6L2, LBH, SCHIP1, SLC16A1, CREB1, RAC1, RAPGEF4, S100A7, ANKRD1, DAD1, FGD4, ATPAF1, PAMR1, H4C8, IQCJ-SCHIP1, MARCHF10, REM2, CPEB4, GRB2, GPALPP1, MPZL1, COL4A2, B4GALT1, EPAS1, NAV1, HEY1, F2RL1, KIF18A, ASF1A, CASS4, DUSP14, PPP1R36, WNT5B, TBC1D14, RFPL4B, TSEN15, SDC4, LRRC49, ADPGK, ATP8B4, SHB, DLC1, MED13L, NDRG1, YTHDF3, KCNMA1, NCAM2, SPRY4, LATS2, BAG4, LRRC15, AZIN1, ZNF184, NRP2, PARD3, ZNF664, MACF1, CPA1, TNS3, SRP54, GPRC5A, INHBA, BDKRB1, MAS1, JMJD1C, CTDSP2, MESD, ARL6IP5, ALDH1A3, LMO4, LASP1NB, AGPAT4, TCF21, CAVIN2, HMGN4, FBXW7, STK38, OSR1, UST, NEMF, MT1A, ATP2B2, FSIP1, ARID1B, NUB1, AMZ1, SORT1, SEC22B, UCHL1, LASP1, SNAI2, TRIO, XPO1, DNAH5, IFNGR2, CPA5, MAPK6, HMGA2, ADGRF3, KCNE4, VPS13D, PRAG1, AGPAT5, ANKRD55, ZFAND3, AHNAK, H2BC12, GLDN, BAG3, FJX1, EXT1, MMP2, RTN4, CHEK1, TLE3, GPR107, UMPS, SLC39A6, TCF7L2, COL12A1, MARCKS, PPP1CB, THBS2, ARRDC3, PKIG, PXN, MAP1B, PRCC, RGS10, NAA20, ADAMTSL1, CDK17, CUEDC1, TNFRSF1A, CFAP251, COXFA4, C1D, ITGB1, REV1, EFHB, ZNF280D, SEC16B, CCR7, SRSF7, RNASE12, COL8A1, COPS8, JAM3, H2AC4, AKAP12, MMP28, EMP1, MAP3K4, POLQ, CHRDL2, PALM2AKAP2, ITGB3, SYNPO, C17orf67, CTNNBIP1, NIN, CD59, UBE2V1, TUBB, KCMF1, COL15A1, RPL24, TIMM21, NSA2, THOC3, C6orf89, SHISA4, TRIM55, SLC38A2, TSPAN2, SMURF2, ERRFI1, SPRED2, PTPRJ, TTC28, C8orf44-SGK3, CAV2, HRH1, GPR3, NPTN, ROBO1, CLNK, GNAI1, LHFPL2, MAPKAP1, FMN2, BCAR3, RBPJ, TMCO1, ZNF451, HGF, SKIDA1, PITX1, ATP2B4, CAPZB, PEX14, DCN, IQGAP1, ARID5B, PGPEP1L, GPC6, VGLL4, SCOC, MEAK7, ZNF217, HEG1, KMT2E, RUNX2, FAM110B, OLFML3, ZC3H7A, DORIP1, ZNF655, MICAL2, SMPDL3A, MRPS22, SPMIP3, H2BC5, CTTNBP2NL, TRIM34, KIAA1217, CLTC, SMIM14, SLC2A14, USP32, UMODL1, PPP1R10, CD200, RBMS1, FBXL5, ZDHHC7, PALLD, FOXP1, ASAP2, WWP2, PTTG1, ETS2, TRNP1, NLGN1, LMOD1, UBASH3B, ABLIM3, KLF6, PSMB7, SLC16A7, LRFN5, PLA2G6, LARP1B, GREM2, IARS1, PITPNM2, ORC6, PRICKLE2, BACH1, ANK2, ZFAND5, CABLES1, TSHZ3, TCP11L2, WFDC3, DCAF5, SCAMP1, ACTR2, RIC8B, ME3, FERMT2, RBPMS, SPTAN1, RFFL, PTP4A2, PI4KB, SPINK2, SLC35G2, ZNF507, FHL2, ABCA4, TOP1, IRS2, PDE7B, MLN, FAM133B, HIVEP3, PRTFDC1, ADAMTS12, ETV1, TRIM27, HMGCS2, S100A10, ARL4C, CTAGE1, PLAU, GAB2, PLCB4, MITF, IGSF23, SLC1A7, HABP2, PRSS23, CDV3, RNFT1, RYBP, XAF1, TBX2, SNX29, NUCKS1, SHROOM3, DDAH1, HAS2, STAT3, SLC14A2, GLI2, MDFIC, KCNJ16, MRPS23, NXF1, NUAK1, SAV1, ADAM9, BICD1, FGF18, NIPAL4, TEKT3, TMEM237, GFPT1, SERPINH1, HTR1D, SLA, CROCC, REEP3, SERTAD2, TRIM16, NIBAN1, TBXAS1, CCDC80, CP, DPYSL3, EML6, UBE2L6, ENPP2, APH1B, ANKRD28, WDFY2, CITED2, PDE4DIP, IFT56, RPS6KA2, PBX1, MECOM, RDH10, ATXN7L1, RNF19B, FANCM, TM4SF1, ITSN1, DOCK5, GBF1, GPR37, PTBP2, C1orf198, DUSP5, MCC, PGRMC2, RIN2, FGFR1, PPARGC1A, IRAK2, LACTB2, TRAF3IP2, SLC45A1, ORMDL3, BOC, HNRNPA2B1, MMP14, YEATS2, PRDM1, CDC42BPA, NTRK3, PPFIBP2, ZCCHC24, PDHB, TRABD2A, LNX1, CTNNAL1, HIPK2, CDKN1A, VEGFC, AKIRIN2, PAPPA, CNBP, TMEM59, TMEM51, ABCC3, SVEP1, PLEKHO1, METTL27, RAB32, CDADC1, TNRC6A, USF1, FRMD6, IMPA2, EFCAB11, DAB2, MAT2A, CLIC4, CHSY1, ZNF552, ATP2A2, MTARC1, SORL1, NAV2, ZNF207, CCDC6, HOXB3, PPP1R15B, PLB1, NR3C1, SMAD6, ZMYND8, ABLIM1, UBE2V2, ITGB6, ARID1A, FOXJ2, TIMM9, MAML2, TNFSF18, METTL3, CDH5, AFF1, NCK1, LOX, SOX6, MAP4K4, CALD1, MOV10, RBM20, SMAP2, ZC3H10, ZNF703, NTN4, ARPC2, AVL9, DST, H2BC10, ACTN4, PLXDC1, PHLDB2, EHD3, VXN, DDX10, SEMA3A, CHEK2, UROD, VIM, ZBTB38, NRG1, CDK15, ZNRF3, NOCT, MDM4, USP31, ATP5MC2, CCN1, RGCC, ERG28, MATN2, SOWAHB, ZFP36L1, TRMT10B, BARD1, HOXB2, PACS1, NPY4R, CHRNA9, NPM1, ANXA5, FGF2, CD44, BPNT2, PIK3CA, PFDN1, FGF5, TNFAIP8, PRKCE, ZNF365, ATP1A2, HAPSTR1, PNISR, MGLL, ACTG2, C16orf95, FRMD4A, CSNK1E, STXBP6, SGIP1, SYF2, CTHRC1, TMC1, RCC1, RUMY4, PSMG1, HNRNPM, CKAP4, RGS1, TPM1, SMIM3, NUDCD1, CLIP4, PELO, ANKH, FOXK2, CHAMP1, ALOX5AP, WDR26, CCNL1, CLDN11, ESYT1, CD82, TOMM70, JCAD, MAPKAPK2, PPP2R2A, SNCA, ROR1, TMED5, CPED1, TNFSF10, DCTN4, FAT4, CSRNP2, SRP9, TMCO4, NF1, MARCHF4, MYLK, NPAS2, LTBP2, UBAC2, CLMP, BCAR1, CHMP4B, EML1, TUT7, ZBTB20, FIGN, MTMR3, CREB3L1, FGF20, IER3, RPS12, PCCB, ZNF438, SMG6, STAT4, COTL1, CD27, PAK2, IRAG1, DDX52, MAPKBP1, YARS2, KIRREL1, POGLUT3, SLC1A5, TNFRSF10D, CLXN, MYH9, ERGIC1, KIF26B, UBP1, TBX3, PDLIM1, TXNRD1, FAM193B, CCKAR, NFIL3, E2F3, WDR75, VEZT, NIBAN2, SLMAP, TRMT9B, LRRC32, LMBR1L, ARHGAP17, NEGR1, DDX23, RRBP1, BHLHE41, ANKS1A, LNPK, GSTA4, MTREX, PXT1, INSIG2, CSNK1A1, SSH1, TLE1, SSH2, ZMYND11, AOPEP, TEAD1, CMTM2, DDX47, NCKAP5, SAXO1, FOXE1, COL6A3, GCLC, TRDMT1, BAG2, MEIS1, HS2ST1, CCNB1IP1, CAB39L, SIRPA, CCDC88A, EEPD1, MAP3K8, XXYLT1, ITPRIPL2, AP1S3, LTBP1, ANP32E, ATP9A, EIF3H, TMEM92, HDGF, H2BC17, PRIM2, TGFBR2, ADTRP, KIAA1755, DPF3, GALNT15, RBM39, UAP1, ZNF804A, NEK7, ADGRG6, TBX5, SNX18, ARL4A, ALG14, STOM, NKX6-3, SNX9, FBN1, OPTC, BTF3, CPM, ATG14, RERE, COX6C, ZNF462, FBXL2, GPD2, ARHGAP18, AKAP13, EHBP1, KLF4, MAP7, MYOM3, SNTB1, F3, CYB5B, KREMEN1, LIPC, ASCC1, NEDD4L, CHRNA1, ZNF608, ATXN1, GLS, IGF1R, BAMBI, IL6, ALPK2, PAFAH1B2, CDC25C, DHRS3, FBH1, WTAP, HJV, WFDC1, CMBL, KRAS, LYZL2, FMNL2, KMT2A, CREB3L2, COL25A1, PPP2R1B, SLC38A1, ADAMTS8, TCF4, CHCHD6, MCOLN2, COL1A1, ADAM10, EHF, RTKN2, SMNDC1, TRAF1, KIAA2012, ZNF616, AJUBA, CFAP36, OR4D9, TNFRSF19, LDHD, TRAM2, SLC19A2, LIF, MSI2, ANXA11
Column: MSB-17-e9760-s006.xlsx-B_HMGB1_IMR90_pro-ENSEMBL; MSB-17-e9760-s006.xlsx-B_HMGB1_IMR90_pro-SYMBOL
Caption: type were annotated using Chipseeker (Yu et al, 2015) and are listed in Dataset **EV2**  Dataset EV2  Click here for additional data file

Genes (8): FRG1, SEC22B, ZNF718, RUMY4, PRIM2, PDE4DIP, GPR37, DHX32
Column: MSB-17-e9760-s006.xlsx-C_HMGB1_IMR90_sen-ENSEMBL
Caption: type were annotated using Chipseeker (Yu et al, 2015) and are listed in Dataset **EV2**  Dataset EV2  Click here for additional data file

Genes (10): BAGE, PDE4DIP, FRG1, SEC22B, ZNF718, BAGE3, GPR37, PRIM2, RUMY4, DHX32
Column: MSB-17-e9760-s006.xlsx-C_HMGB1_IMR90_sen-SYMBOL
Caption: type were annotated using Chipseeker (Yu et al, 2015) and are listed in Dataset **EV2**  Dataset EV2  Click here for additional data file

Genes (178): SAFB, TJP1, SERPINH1, MYO1B, MYH10, XRCC6, ATP5F1A, TUFM, XRCC5, MYO1C, DDX50, FXR1, FARP1, POP1, MYL6, RCN2, CAVIN1, CCDC86, EMD, MAK16, PDLIM4, RBM14, RRS1, RAN, NUMA1, THRAP3, DKC1, SVIL, TPM4, HP1BP3, DDX24, BOP1, TPM3, COL1A1, STOM, RNPS1, SIPA1L1, FN1, RCN1, PES1, CHTOP, SRRM2, SRSF1, TMOD3, DDX17, COL6A3, CAPZB, RRBP1, BCLAF1, ERH, LIMA1, GPC6, SAP18, RBBP4, GSN, MPHOSPH10, SRSF9, CBX3, PPIA, SLC25A6, CKAP4, RRP1, RRP1B, VIM, MYH9, NOC2L, NSA2, SAFB2, NEXN, YBX1, MYL9, NOC3L, SDC4, HMGB1, NOP2, SDC2, UTP11, CALD1, COL1A2, LTBP1, PARP1, H1-10, ATP5F1B, WDR46, PALLD, NOP58, KHDRBS1, CAVIN3, CENPV, HSPD1, ZNF512, MYO6, NOP16, SURF6, MAP1A, RRP15, HSP90AB1, PKM, SRSF10, SPATS2L, GNL3, PPP1R12A, FTSJ3, RSL1D1, TRA2A, SRSF7, PDLIM7, EIF6, SUPT16H, JCAD, PLEC, TRA2B, LMO7, EMILIN1, GTPBP4, LMNA, ZNF326, NUCLEOLIN, MYLK, DLAT, FLNA, ATP5PO, MYH14, NPM1, MATR3, YTHDC1, HSP90B1, UBTF, PPP1R18, DBN1, SRSF6, CALU, UTP3, SLC25A3, H1-0, DDX18, LGALS1, EBNA1BP2, RBMX, PPP1R9B, ABLIM3, LUZP1, RBM34, RBM28, BMS1, HSPG2, SPTBN1, DBT, PDLIM1, H3-7, CAPZA1, AHNAK, DDX27, ILF3, AURKAIP1, DNTTIP2, CEBPZ, RPF2, RALY, NOP56, SYNPO, DDX21, GNL2, BRIX1, FBL, DDX5, PNN, SRSF3, FLNC, ZC3HAV1, NOP53, GLYR1, TPM1, SNRNP70, DDX54, PALM2AKAP2, NOLC1, PGAM5
Column: MSB-17-e9760-s009.xlsx-A_HMGB1_coIP-Gene_names
Caption: node size reflects the number of proteins it includes; proteins are listed in Dataset **EV4**  Dataset EV4  Click here for additional data file

Genes (1045): TUB, HS6ST2, NEK4, DUSP5, RAB3C, PMEPA1, EXT1, CENPH, MVK, ZNF681, H2BC18, EMP2, SIPA1L1, EPS8, PBX1, CALCRL, ACAT2, CA8, EPDR1, SGSH, LAMB3, MDK, PPP1R9A, MTCL1, PFKFB3, SEZ6L2, PRKD1, PRKAR2B, RUNX1, MAMDC2, TRIM62, PRKCE, TGFB3, KIF24, CTSC, TTC6, HEY2, CTSF, PCNX2, FLRT3, PRC1, ACVR1, PPP1R3B, TG, PTGFRN, GAS6, TIPIN, H1-4, PAQR4, GALNT10, CAVIN2, SQLE, CNOT6L, KNTC1, PALD1, KIF2C, RRM1, PCDHGB3, SLC16A2, PCDH19, PLXDC2, UNC5C, SLC29A2, RAB20, ANKRD13B, CLSTN1, CCND2, IGFBP2, TMEM132A, ANOS1, NPR1, TEX15, ALX1, GDF7, FBXL2, TICRR, GRN, ITGAV, SULT1C4, DCLK1, CARD11, DCP2, ZNF93, CSGALNACT1, GTSE1, DYNLT5, MBP, RFC3, H3C15, COL8A1, CHTF18, H2BC12, SHC2, SHCBP1, FSTL1, GPR153, FLVCR1, MXRA7, BLM, H2AC11, CSE1L, MAP1LC3B, PCDHB2, ADCY4, TP53INP1, SERPIND1, CDC7, HMGCS1, CXCL1, MARCHF2, BMP1, BNC2, SULF1, DSCC1, VTN, TLE2, JPT1, LIMD2, CYB5R2, MXD3, FZD8, STAB1, NFATC4, PLA1A, FOXM1, PLK2, ZDHHC13, CDC6, DLG1, TNFRSF10C, FANCD2, ATP13A2, EPHA2, NCAPG, PKMYT1, TRANK1, CYTL1, MMP2, PSRC1, HGSNAT, ADGRF5, DCHS1, TNFRSF21, FGF5, FAP, DUSP8, ZNF827, AK4, NUPR1, MAN1A1, PSTPIP2, PLVAP, VMP1, CCL2, EXOC3L1, ADRA1D, DNAH8, H1-10, ID2, OAS3, KIF11, HMGCR, ABLIM1, CTXN1, SEMA3A, SLFN11, ROBO4, TCIM, KIAA1549L, AMIGO2, OSBPL6, NSD2, PCDHB8, PCDHB15, ADRB1, FLNC, E2F1, PCDHB5, TNR, MGAT5, DUSP23, PEG3, TCAF1, MMRN1, TSPYL5, PTPN13, PTTG1, CENPI, CLIC2, MPZL3, MND1, FILIP1, NTN4, MEX3B, ATP6V0A4, NREP, DERL3, CD200, FRMD3, NEURL1B, FNDC3B, APP, CABLES1, NNMT, TOB1, BRCA1, SPINT2, EXO1, INHBA, HAPLN3, LIPG, ZBTB16, H2AZ1, DCBLD2, THSD7A, PPM1H, FOXF1, SYNE3, TNFAIP1, MED30, MZT1, TNFRSF1B, TNFRSF10B, TSPAN7, RHOJ, CD276, NRP2, REXO5, PHLDA3, CSRP2, DMC1, GPC5, MAN2B2, CDC50A, HIC1, TTK, NCAPH, PLPPR2, SGO1, FDPS, RPA3, CKS1B, IGFBP3, STX1A, SCN10A, TPP1, XKRX, HOMER3, DNAAF11, USP53, NFAT5, ANGPTL4, MSH6, BARD1, FANCI, F2R, CENPA, DEPDC1B, SKA1, EXT2, MMP14, ZFHX4, C11orf96, ZSWIM5, APLP1, FBN1, FAM111A, OIP5, ICAM1, CTSZ, CCNJL, MDM4, MELK, ASF1B, H2AC20, SMPD1, NID2, CDH2, ARMC9, ERCC6L, PCDHB12, TBX18, PLK4, SHMT1, XRCC3, TFRC, SLC44A5, DLL4, LAPTM4A, SEMA4B, MCM6, PI4K2B, MAN1B1, NCR3LG1, ZNF804A, MYORG, CSF3, CEACAM1, GCC2, KIF23, ECT2, WWP1, PLAUR, SAMD4A, ZNF736, BAZ2B, FLNB, ARMCX2, NUP107, ITGA5, DLGAP5, CRACD, LIMCH1, GJA4, PRDM1, PCDHB7, CHPF2, KIF26A, ZNF711, MINDY2, NEIL3, LHX6, ZNF90, PHETA1, ABCA1, TXNRD2, P3H3, SKP2, BRI3BP, C14orf132, PTPRD, CCNE2, XYLT1, FH, TTF2, MAP7D3, RAD21, RARB, H2AC13, ZNF365, CDCA2, RNF138, PLSCR4, HAS3, CCL28, CTSA, SAMD9, CLDN14, SEMA6B, CARD16, LYPD6, P3H2, PCNA, SLC43A2, SCN5A, AHNAK2, ARL13A, RCAN3, IMPA2, TP53I3, MME, G2E3, NNAT, DCLRE1A, HASPIN, LAMC2, FCGRT, BUB1B, POLA1, HOXD1, NCKAP5L, PLXNA3, SPINK5, SDC3, IPMK, H2BC4, SLC40A1, PHF19, ST3GAL5, GSTCD, COL12A1, SPAG5, SLC29A4, UBE2C, PCDHGA4, MTBP, RASD1, LZTS3, CDKN2C, NDC80, RPL39L, CDC25C, ADAMTSL1, CDKN1A, TSPAN13, MOCOS, TMEM97, MMAB, TIAM1, CD163L1, ANP32E, PDCD1LG2, ENPP4, SLC39A6, FLVCR2, REV3L, KIRREL1, DNAJC6, CAND2, GFPT2, NDC1, BDNF, IFI27, ACKR3, RACGAP1, RTL8C, RHOB, GLCE, TIMP3, POLQ, MCM2, ADAM19, WDR62, C21orf58, HMMR, GPSM2, SH3TC2, MT1A, MATN2, SPOCK1, ZSCAN18, TMEM217, ZGRF1, CFAP263, GINS4, SRPX2, DAPK3, MCM7, PMAIP1, SEL1L3, KNSTRN, SPSB1, ITM2A, NLGN2, BIRC5, HTRA1, N4BP3, ADGRG4, CDKN2A, PRSS3, EPB41L5, ZNF395, H2AC21, AURKB, WASF3, TFPI2, SLC12A4, PTPRN2, TIMP2, PCLO, SLFN5, FRAS1, AIF1L, CXCR4, B4GALNT4, MAP1LC3A, PLPP2, MICAL2, ERBB2, CLIP3, AURKA, RTKN2, PHLDB2, MAF, ORC1, EMILIN1, P4HA2, SVIL, DACT3, HMGB2, SUV39H2, FIGNL1, GABARAPL1, KCNMA1, APLP2, LRP1, CXADR, LTBP1, CCNF, COL4A5, SETBP1, GMFG, ROR1, MYO7A, SLC2A10, SHISA3, COL18A1, SYT9, LRP10, ZWINT, SELE, SNCAIP, NDN, TROAP, PIK3IP1, PLOD1, ERV3-1, SNAI1, ERI2, GLIPR2, TTC3, PLD3, RNF144A, FST, PRIM1, ZWILCH, ZNF732, NEXN, RCN1, COL4A6, EPHB2, ANKRD36C, MAGED2, CD36, STIL, INSIG1, IQGAP3, CDCA3, MFAP2, MEST, ABCA9, TBC1D2, MR1, SPC25, GDF15, PLXND1, PLXNB2, DOCK5, ARHGEF39, FBXO5, ETV4, CCNB2, MGARP, PTHLH, CNOT12, MEDAG, HDAC9, TMEM200A, GK, DAB2, HTR1D, GINS1, MOBP, PCDHB14, TNIK, PLEKHO1, TMEM106C, ZNF726, IGFBP7, PLCB1, ZNF367, PCLAF, PGAP4, BUB1, ZNF844, FAT1, H2BC11, H1-3, BBS2, LAMB1, CERCAM, SOX4, ABCG1, FANCB, H4C3, SACK1D, MICAL1, TENT5A, PM20D2, CXCL8, EBF1, DKK1, ZNF506, SELENOM, PBK, POSTN, SNAI2, PLK1, LNX1, HYI, TFAM, ALPK3, PIMREG, FIRRM, MKI67, OLFML3, SLC7A7, GAL, STK32B, CIT, IL7R, ZNF558, DHFR, AQP1, POLE2, MCM5, NXN, IRF6, H2BC5, MBNL1, RRM2B, TRPS1, HES2, CMSS1, AUTS2, H2BC13, MSMO1, VWF, HMGB1, CEP126, FANCA, PTGFR, PDE5A, NFE2L1, CIDEA, DUSP1, SEMA6D, SCML1, TENM3, ABCA6, FILIP1L, SC5D, CPE, H2AZ2, H1-1, PALMD, RIGI, TRIM59, RENBP, SMARCA1, SERPINE2, BBC3, ARSA, PRKCA, ZNF730, LRP12, EZH2, EDIL3, GINS3, MOV10L1, STEAP2, NCKAP5, TGFBI, ZNF704, ADAMTS3, CHRNA1, HELLS, DST, FANK1, RAB11FIP1, EBP, ZNF724, NLGN1, ULK1, TRIM8, CCDC85A, TM6SF1, HDAC5, BOK, KCNMB4, ATAD2, PTPN22, EFNA4, MEOX2, PDE7B, LPXN, RAB30, SUSD5, PRNP, EEF1E1, TDRP, ADAP2, ZNF92, MXD4, STK33, CLDN1, ABCB1, PRSS23, IL13RA1, HRH1, YPEL5, SELP, STC2, RESF1, SLC27A5, SLAIN1, H2BC21, PTP4A3, LIFR, CCNB1, CEP55, CTHRC1, THEMIS2, SYNPO, BNC1, CCNA2, MT1G, ELOVL6, NACAD, ARL4C, ZNF66, GMNN, BORA, APOBEC3B, CCDC80, MTSS2, NUF2, TMPO, ZFTA, TRPM4, FBXL13, ADTRP, TPM1, NUCKS1, ARHGAP45, COL5A2, GRINA, TOP2A, MBNL3, FDFT1, ALOX5AP, SCD, SRGAP1, SAPCD2, FXYD6, APCDD1L, NEK2, RAD51AP1, CD69, PRRG1, SEMA6C, PSAP, DARS2, FSTL5, PIF1, H2BC15, LOXL2, HSD17B7, ZNF697, PVR, MYCN, MRPL3, ANPEP, ITGB8, KHDRBS3, ZNF22, PAN2, CADM3, GNA14, CENPM, AEBP1, KAZN, ARRDC4, MT1F, KLF8, CTNNBIP1, ZNF682, MYEOV, WDR54, RRAS, TRAM2, H3C12, MMP7, DNASE1L1, DNA2, NEGR1, ATF7IP, MS4A6A, KIF4A, SKA3, ZNF433, KCNAB1, LMNB1, SEMA3G, KANK3, EHD1, PARPBP, MCM4, SDC1, CREG2, GPRC5A, MCM8, TRIM22, HJURP, CDCA7, KLF9, SNED1, MEX3A, EVA1A, ESPL1, LIMS1, SCUBE3, NCAPG2, OTUB2, H3C4, FAM171A2, QSOX1, DCBLD1, FRMD5, KIFC1, IFI44L, GLI2, ZNF814, ELFN2, WDR76, F2RL1, ESCO2, CTSB, H1-5, IL32, TRPV2, PTPRS, TCEAL7, UBE2J1, CYP51A1, SIRPB2, VCAN, PARP1, PLOD2, EPHA5, THSD4, CLU, PLEKHG2, DKK3, GRIK5, IDI1, GUCY1A2, MLLT11, PRKAA2, FHL2, RHOF, H4C8, GAS2L3, SYT1, AFG2A, SYT14, LONRF3, NEB, POFUT2, ABCA4, NCAPD2, ATOSB, MCM10, CDC20, OLAH, MGMT, DTL, ENC1, IL33R, DSN1, CPNE7, HMOX2, SPC24, TTC29, KIF20A, SREBF2, CDH4, CHST15, PCDHGA3, THEM6, KIF22, PCDHB13, ADCY7, PARP15, MMP11, KHK, EPB41L3, PCDH17, MPV17L, MAN2B1, DCAF12L1, PLAT, NCSTN, BPTF, FOXA1, S100A10, TACSTD2, F2RL2, UBE2T, PAM, RIBC2, PKHD1L1, SH3RF2, MB21D2, ZNF662, CDCA8, FN1, SCN3B, GPC1, HSPA2, MRAS, CENPU, LITAF, MAD2L1, VWDE, GPR37, RBL1, ZNF354C, CENPN, ZNF717, CDC45, COLEC12, RFC4, ATP6AP1, PALLD, ICAM2, ARSD, PDE1C, DEPDC1, NRG1, NCAPD3, COL1A2, RNF121, STMN3, HEXA, SHROOM3, DMD, MGAT5B, KDM5B, CDCA5, PLEKHG4, AGRN, LTBP3, ZNF469, TM4SF18, LAMB2, SERPINE1, MARCKSL1, ATOH8, PXDN, CHST11, KRT15, P2RY1, FBXO43, FHOD3, DIRAS3, JUP, TK1, PRKCQ, CDCP1, CNN2, DIPK2B, E2F2, INSR, NUSAP1, H3C13, PIP5K1C, ELAPOR2, SLC47A1, RHBDF1, PHGDH, ANO5, C1orf21, ACSF2, TRIB2, BHMT2, HCLS1, TPX2, PDGFC, TMEM255B, SLC6A15, CROT, LGR4, TGFB2, TRAF1, DDIT4, SPATA18, ADGRG6, FKBP9, VRK1, LBR, UBTD1, KIF18B, DHCR24, TSPAN11, PEAR1, MN1, TBC1D9, RAD51, FSTL3, FABP5, PALM, POC1A, NISCH, GINS2, TMEM88, ABI3BP, RAB3B, EXOSC8, PDE2A, PBXIP1, GP6, LRP5, FLRT2, TMEM170B, TPD52, MFSD11, STEAP1, FOLH1, IDUA, CDKN3, HTR2B, PTCHD4, P4HB, RBP1, MVD, EGFR, FOXC1, TOX, LTBP2, KIF15, ARAP2, MMP17, A2M, LDAF1, PLAU, KIAA0040, DSEL, CDKN2B, RNFT2, B3GNT9, EHD3, MASTL, TLL1, SFRP1, RRAGB, CDK1, H1-2, HSPG2, CNTNAP1, CLIP4, SAMD14, CALHM5, ZMAT3, POLR3G
Column: MSB-17-e9760-s005.xlsx-A_Pro_v_Sen_HUVEC-Gene
Caption: fold change of > 0.6 were deemed as differentially expressed and listed in Dataset **EV3**  Dataset EV3  Click here for additional data file

Genes (1071): RASD1, EXT2, FDFT1, N4BP3, EPB41L3, SKA1, GK, ASF1B, UHRF1, BORA, CSF3, LNX1, MCM7, PEAR1, LIMCH1, SHCBP1, MCM2, OLFML3, ITGAV, H3C12, TRIM22, THSD7A, SLC6A15, PCDHB12, MAMDC2, HCLS1, ATP6AP1, B4GALNT4, TMEM170B, CTSC, TGFB2, TPX2, NDC1, ARRDC4, IDI1, PLSCR4, TOP2A, SHMT1, CKS1B, TMEM132A, PCDHGA4, TOB1, RNFT2, KIAA1549L, DLG1, BRI3BP, PDCD1LG2, DAB2, PLEKHG4, NEXN, CDC7, LHX6, PALLD, COL12A1, GMNN, HMGB1, FIRRM, TIAM1, NRP2, SLC12A4, SCUBE3, PEG3, TG, DARS2, ELAPOR2, ATF7IP, ZNF22, WDR76, MSH6, KIF2C, CEP55, GDF15, ZGRF1, RIGI, NFATC4, BIRC5, MOCOS, FOXF1, PPM1H, ZNF681, H3C13, TMEM200A, ARL13A, HMMR, CALCRL, PLCB1, HOXD1, PRDM1, FANCI, CNTNAP1, FXYD6, CCDC80, HAPLN3, BRCA1, DCP2, PALMD, SERPINE2, MMRN1, PSTPIP2, CXCL1, FHOD3, CDC6, FAP, PRKCA, TSPAN13, SLFN11, VWDE, STK33, INSIG1, H2BC3, LBR, PBXIP1, HIC1, RAB11FIP1, LOXL2, ADRB1, RRAGB, ZSCAN18, NEIL3, EXT1, FH, AMIGO2, TK1, CHRNA1, YPEL5, MYORG, FOXC1, DACT3, GPR153, EHD3, DLL4, COL5A2, CDC25C, SLC27A5, H4C6, NUP107, PCLO, TGFBI, TMEM217, SPC25, H2BC12, NCAPG, CDH2, KLF8, ZNF93, PRKAR2B, STC2, ERBB2, LAMB1, TFRC, BPTF, PHLDA3, SCML1, PTPRD, EPDR1, BDNF, COL4A5, RAB30, DNA2, CLDN14, PCDHB7, H1-10, NSD2, DMC1, ZNF814, PDE1C, CDC20, DUSP5, EBP, PHLDB2, GRN, PTGFRN, BHMT2, TICRR, CDCP1, CD36, MVD, ALPK3, ZNF717, RAB3B, TRPV2, SEMA4B, RTKN2, ZNF506, LIMS1, GSTCD, INHBA, TOX, RTL8C, PFKFB3, B3GNT9, DTL, MMP11, PAQR4, SLC29A2, TRIM59, MICAL1, ICAM1, ZNF804A, SLC7A7, FOLH1, SEMA6C, FKBP9, GABARAPL1, KIF4A, SQLE, JPT1, RENBP, NXN, SNCAIP, CSE1L, RAB20, VCAN, NUSAP1, FDPS, UBTD1, COL8A1, LIMD2, MAP7D3, ENPP4, ZNF662, ABI3BP, PCDHB13, TACSTD2, GPRC5A, TNFRSF21, OSBPL6, PCLAF, ANKRD13B, HS6ST2, GCC2, PTPN13, SYT9, TTC29, ABCB1, MCM10, S100A10, EPHA2, RAD51, MME, CDK1, E2F1, SLC39A6, GPC1, HRH1, H2AC15, DUSP8, PLOD1, PXDN, SC5D, CTXN1, P2RY1, MVK, DCLRE1A, TNR, TEX15, EEF1E1, RESF1, CTSZ, ZNF66, GPSM2, MCM8, PLXNA3, UBE2T, AHNAK2, ARHGAP45, SEL1L3, RPL39L, PLVAP, PKMYT1, PTPN22, NRG1, NCKAP5L, CLIP4, TLL1, STEAP1, MEDAG, ADCY7, MOV10L1, CLDN1, SNAI2, IL33R, CARD11, CENPI, HEY2, TCEAL7, ANKRD36C, H3C10, ABCG1, MAP1LC3B, RFC3, E2F2, ITGA5, HDAC9, MND1, H4C9, GPC5, AFG2A, PCNX2, GTSE1, DNAAF11, TBC1D9, LAMB2, ARL4C, ESPL1, NEK4, CPNE7, CTHRC1, ELOVL6, GJA4, HSD17B7, SAMD9, ERI2, H2BC14, PPP1R9A, CCDC39, HDAC5, PCDHB14, FSTL5, BUB1B, THSD4, DEPDC1B, EXOC3L1, XYLT1, RHBDF1, TTK, TRPM4, BLM, COL18A1, IFI44L, MS4A6A, PLAU, CLSTN1, AEBP1, PRC1, CHTF18, EXOSC8, TRIM8, LRP1, KIF22, KIF20A, GINS2, ZNF354C, CENPH, ICAM2, ARAP2, PIF1, NNMT, PBX1, TENT5A, APP, ARSD, CERCAM, CMSS1, POLE2, H2BC21, MT1A, KIF24, KIF11, MEX3A, SIPA1L1, RHOJ, NEB, NPR1, CXCL8, DCAF12L1, ZNF433, ADAMTSL1, TTF2, NCAPG2, AURKA, MGAT5, SGSH, H2AC16, ZNF697, LAPTM4A, CDH4, IGFBP2, H4C2, SPC24, PDE2A, IGFBP3, LONRF3, CNN2, RNF144A, HMOX2, TSPYL5, STIL, STEAP2, RCAN3, TRAF1, SLC29A4, P3H3, STK32B, GNA14, ZNF367, IL13RA1, TTC3, CEP126, POSTN, TRIM62, ATAD2, DUSP1, RACGAP1, ZNF682, H2AC11, MDM4, HES2, MYO7A, SUV39H2, ZNF469, NTN4, SRPX2, CDCA5, H3C11, CHST15, AGRN, GALNT10, TLE2, H2AC20, RARB, ECT2, CTNNBIP1, TP53INP1, SPSB1, CDCA3, LMNB1, GRIK5, SNAI1, KCNMB4, CCL28, PRSS3, PDE7B, CENPA, ARMCX2, PRIM1, COLEC12, MBNL3, ZNF92, ESCO2, DOCK5, RBP1, ADGRG4, CPE, USP53, NCAPD3, CD276, CCND2, ANPEP, MEST, MELK, SUSD5, ACVR1, MKI67, LIFR, SRGAP1, REV3L, EDIL3, RUNX1, EPHB2, SPINK5, SMARCA1, FGF5, H1-2, FST, ACSF2, P4HA2, DNAH8, H2BC11, SPINT2, EVA1A, PLD3, ANOS1, VRK1, MAN1B1, H2AC12, EMILIN1, MASTL, ITGB8, NCAPH, LRP10, BARD1, NDC80, SYT14, ANGPTL4, TMEM97, SULT1C4, RPA3, H2BC9, RCN1, HJURP, RHOB, SAMD4A, FIGNL1, LTBP2, KIF18B, ULK1, ROBO4, TXNRD2, DSN1, VWF, ARSA, CFAP263, UBE2C, PCDHGB3, RHOF, FNDC3B, LAMB3, H3C15, DST, ADRA1D, BBC3, MT1F, SH3RF2, CADM3, PSAP, IL7R, GAL, FABP5, BUB1, P4HB, H4C4, H3C2, SERPINE1, CEACAM1, KIF15, CNOT12, NEGR1, H3C6, ARMC9, MYCN, BNC1, H1-5, TNFRSF10C, TFAM, MAD2L1, LITAF, PALM, FBXL13, TNFRSF10B, CREG2, MGAT5B, PTPRS, PMEPA1, ARHGAP11B, ZFTA, INSR, KIRREL1, MARCKSL1, MEX3B, GFPT2, KIF23, SLC2A10, MAN2B2, CARD16, FBXO43, CRACD, SACK1D, H4C1, PLXDC2, CDKN2B, RAD51AP1, ZNF558, TCAF1, ATP6V0A4, DLGAP5, MMP2, AIF1L, FSTL1, EPS8, TNIK, SGO1, DUSP23, ADGRG6, ZNF395, BBS2, FAM111A, FLNC, SKP2, TPP1, CXADR, HSPA2, SCN5A, TBC1D2, PPP1R3B, SYNPO, SELENOM, FANCD2, IPMK, RIBC2, EXO1, ZFHX4, PRKAA2, H2AC14, SPATA18, MPZL3, COL1A2, PIMREG, NFAT5, PTCHD4, MGARP, SKA3, LRP12, TIPIN, ATP13A2, CXCR4, TUB, LIPG, MDK, WWP1, ALX1, MB21D2, ADAMTS3, COL4A6, EBF1, CDKN2A, NFE2L1, GINS1, PLAUR, FHL2, ADCY4, NID2, TNFRSF1B, SEZ6L2, ZNF726, ZBTB16, H2AZ2, GLI2, SOX4, CCNJL, PARPBP, TIMP3, DSEL, MOBP, DKK3, CHST11, AURKB, MICAL2, BNC2, MPV17L, TDRP, ZSWIM5, SERPIND1, FAT1, DMD, MRPL3, DIPK2B, NEK2, H4C13, ZNF90, PIK3IP1, GLIPR2, EGFR, CDCA7, CHPF2, CCNE2, DCHS1, PLXND1, HMGB2, PLAT, ZNF736, LTBP1, MFSD11, SAPCD2, TP53I3, CD163L1, OLAH, WASF3, PDE5A, CDKN3, KCNMA1, FBXO5, MMAB, CENPM, HEXA, H3C4, EFNA4, TRANK1, RAB3C, PLK4, RAD21, H2BC18, ABLIM1, MFAP2, PGAP4, NUF2, ZWILCH, AQP1, MYEOV, TRPS1, SPOCK1, FOXA1, NCAPD2, SLFN5, CYTL1, F2R, MEOX2, MAP1LC3A, FILIP1, GDF7, PAN2, SNED1, THEMIS2, MED30, FSTL3, DHFR, TBX18, RNF121, SELE, MT1G, FANK1, NISCH, SCN3B, CIDEA, HASPIN, ZWINT, ZNF117, DIRAS3, P3H2, SYNE3, NUCKS1, MCM4, SLAIN1, JUP, PCDHB15, ROR1, PTHLH, APLP1, PTP4A3, TPD52, GAS6, TM6SF1, TFPI2, BAZ2B, MR1, SPAG5, FZD8, VMP1, PALD1, ATOH8, CNOT6L, PDGFC, H2BC5, EZH2, DDIT4, DCBLD1, QSOX1, CSGALNACT1, PLEKHO1, MCM5, DEPDC1, KDM5B, THEM6, FBN1, ZNF711, PSRC1, HYI, CCL2, CAVIN2, PRRG1, FANCA, DCLK1, DSCC1, H3C3, DYNLT5, CIT, MINDY2, SDC1, SHISA3, CYB5R2, MLLT11, RBL1, PCDH17, GP6, KHDRBS3, TMEM255B, MAGED2, KNSTRN, SLC44A5, MRAS, PHETA1, H3C8, PAM, F2RL2, KANK3, FOXM1, MBP, TCIM, ZNF724, TMEM106C, FN1, EMP2, IMPA2, FILIP1L, DCBLD2, GPR37, PCDHB5, PLEKHG2, OAS3, IQGAP3, SEMA3A, GAS2L3, KRT15, CSRP2, CCNA2, XRCC3, POFUT2, SCD, OTUB2, WDR54, H2BC17, SLC43A2, CLIC2, IRF6, MMP7, PBK, MGMT, GRINA, PMAIP1, MAN2B1, NREP, UNC5C, NNAT, PKHD1L1, NACAD, DAPK3, CYP51A1, PRKCE, HTRA1, DERL3, DHCR24, KIAA0040, EPHA5, FCGRT, ACAT2, PCDHB2, LDAF1, EHD1, ZNF732, FRAS1, TSPAN7, PVR, STAB1, PCDH19, POLR3G, PARP15, HTR2B, ABCA4, IDUA, UBE2J1, ACKR3, ID2, C1orf21, A2M, CLIP3, PRSS23, SULF1, PLXNB2, CTSB, SEMA6B, VTN, SHROOM3, HTR1D, IL32, ZNF844, LTBP3, FLRT3, LYPD6, CCNB2, RRM2B, PCDHB16, DKK1, RRM1, ADAM19, TPM1, MTCL1, ALOX5AP, ABCA9, MSMO1, C11orf96, ARHGEF39, STX1A, PRKCQ, FAM171A2, PLK2, PLA1A, XKRX, CENPN, AUTS2, TGFB3, SHC2, MAN1A1, APLP2, SCN10A, IGFBP7, SLC16A2, MAF, CENPU, RFC4, KNTC1, CDCA8, F2RL1, PIP5K1C, C21orf58, CD69, HGSNAT, DNASE1L1, FLRT2, HMGCR, MTBP, CDC45, H3C1, ADTRP, WDR62, ANO5, FRMD5, PRNP, HAS3, CAND2, TM4SF18, STMN3, KAZN, SEMA3G, PLK1, MXD3, ZNF365, MXRA7, SIRPB2, ADAP2, LRP5, SYT1, CTSA, ENC1, TNFAIP1, SREBF2, SVIL, H4C3, APCDD1L, POLA1, TTC6, POLQ, LAMC2, FANCB, ZNF704, CLU, ST3GAL5, ABCA1, ABCA6, ETV4, SAMD14, FRMD3, CALHM5, MXD4, NLGN1, PARP1, GINS4, MMP17, CDCA2, AK4, TROAP, TIMP2, SEMA6D, LPXN, ANP32E, CCNB1, MMP14, NDN, PM20D2, CDKN1A, H2AZ1, RRAS, FLVCR1, MCM6, SDC3, PHF19, H3C7, MN1, ITM2A, PCDHB8, NLGN2, NCR3LG1, CTSF, PCNA, CA8, CROT, ERV3-1, ZMAT3, NCSTN, PTTG1, H2AC13, MBNL1, NUPR1, ATOSB, PLOD2, GINS3, APOBEC3B, H1-3, SFRP1, CDC50A, CDKN2C, SLC40A1, C14orf132, ORC1, ELFN2, KHK, ADGRF5, HMGCS1, GMFG, PHGDH, CCDC85A, SMPD1, GLCE, KLF9, CD200, PRKD1, HSPG2, SH3TC2, OIP5, TENM3, H4C8, TRAM2, DNAJC6, ZNF730, H1-4, ERCC6L, BOK, MARCHF2, H2AC21, TSPAN11, PLPP2, MZT1, H2AC4, EPB41L5, TRIB2, SLC47A1, PTGFR, PTPRN2, H1-1, FLNB, GUCY1A2, H2BC15, LZTS3, ZNF827, SETBP1, BMP1, RNF138, CCNF, G2E3, NEURL1B, MTSS2, SELP, KIFC1, H2BC13, H2AC8, FLVCR2, PCDHGA3, TMEM88, HOMER3, FBXL2, POC1A, HELLS, KIF26A, MATN2, ZDHHC13, NCKAP5, CABLES1, IFI27, LGR4, TMPO, PI4K2B, KCNAB1
Column: MSB-17-e9760-s005.xlsx-A_Pro_v_Sen_HUVEC-gene_name
Caption: fold change of > 0.6 were deemed as differentially expressed and listed in Dataset **EV3**  Dataset EV3  Click here for additional data file

Paper: PMC8224457 (part 2 of 4)
